Gene lists read by software from the paper's tables and supplementary files (Rummagene). Names were converted to human gene symbols, whatever the organism studied; row order is not kept.

Genes (6): ACYP2, NAF1, RTEL1, STN1, TERT, ZNF208
Column: oncotarget-07-82396.nxml--Related_gene
Caption: observe significant associations between any of the seven TL-related SNPs and nevus count (Table **1**)  Results for each telomere length-related SNP, including their associations with melanoma risk and nevus countTERCTERTNAF1OBFC1ZNF208RTEL1ACYP2

Paper: PMC5347699
